Paper: PMC11323084
Source: Rummagene, which extracts columns of genes from supplementary tables. Genes are given as human symbols even where the study used another organism, and not in the table's order.

Column: bbae400.nxml-Table_1-Gene
Genes (32): RAD50, FANCA, ERCC2, XRCC2, POLD1, BLM, MRE11, MLH1, PTEN, PMS2, FANCC, MSH6, PALB2, MSH3, BRCA1, MSH2, BRCA2, MLH3, BRIP1, POLE, BARD1, RAD51C, NBN, ATM, RAD54L, FANCE, TP53, SLX4, FANCM, FANCI, RNASEH2A, FANCF

Column: table_s2_bbae400.xlsx-Sheet1-Supplementary_Table_2_Germline_and_somatic_missense_variants_in_DDR_genes
Genes (170): FAAP24, BARD1, PALB2, EXO1, PARP2, NBN, LIG4, WDR48, FANCI, GTF2H3, PMS2, MCM3, POLI, MBD4, RAD52, FAN1, MDC1, ERCC1, MRE11, RFC1, RAD9A, GTF2H5, POLE, FANCL, SEM1, EME1, POLD1, ERCC5, BRIP1, BRCA2, CCNH, MLH1, FANCE, TOPBP1, POLD4, HUS1, ATR, XRCC1, DCLRE1C, RNASEH1, NHEJ1, CDK7, RAD54L, REV3L, REV1, BIVM-ERCC5, DNTT, RNASEH2C, SLX4, POLH, MLH3, BRCA1, DNA2, RAD51C, DDB1, MCM2, USP1, XPC, POLA2, SYCP3, FANCG, XRCC5, ERCC4, ALKBH3, TP53, LIG1, ERCC8, RAD54B, HMGB1, RBBP8, RIF1, MGMT, TOP3A, ATRIP, MNAT1, PRIM2, PER1, POLM, UIMC1, RFC5, POLD3, RPA2, GTF2H2, MUS81, RAD51B, POLL, PTEN, MSH6, EME2, ERCC6, HES1, MSH2, XRCC2, RFC3, SLX1A, ATM, RAD23B, FEN1, FANCM, OGG1, SMUG1, POLE4, CHEK2, ALKBH2, PRIM1, POLN, NEIL2, RMI1, RFC2, APEX1, FAAP100, RBX1, ERCC3, RAD17, PARP4, UNG, POLD2, RPA3, XRCC6, SLX1B, UBE2T, FANCA, RFC4, SSBP1, PARP3, GTF2H1, FANCF, RNASEH2A, TP53BP1, POLB, LIG3, RAD51D, TDG, FANCC, XPA, MCM7, MCM5, POLK, TELO2, BLM, FANCD2, MUTYH, XRCC4, RNASEH2B, BABAM1, ERCC2, POLE3, PRKDC, RAD50, NEIL3, DDB2, POLE2, PARP1, GTF2H2C, CUL4A, CHEK1, PCNA, MCM6, MCM4, TOP3B, RPA1, RAD1, RMI2, MPG, NTHL1, RAD23A, MSH3, XRCC3, RAD51, NEIL1
